Paper: PMC12163602
Source: Rummagene, which extracts columns of genes from supplementary tables. Genes are given as human symbols even where the study used another organism, and not in the table's order.

Column: ccr-24-3164_table_s2_suppts2.xlsx-FigS1_scDCC_marker-Unnamed_1
Genes (7): MITF, S100B, MLANA, MIA, SOX10, TYR, PMEL

Column: ccr-24-3164_table_s2_suppts2.xlsx-FigS1_scDCC_marker-Unnamed_2
Genes (9): LYZ, C1QA, CD163, C1QC, CSF1R, CD14, FCER1G, TYROBP, CD68

Column: ccr-24-3164_table_s2_suppts2.xlsx-FigS1_scDCC_marker-Unnamed_3
Genes (8): COL6A2, ACTA2, FAP, LUM, COL1A1, KAT2B, PDGFRB, DCN

Column: ccr-24-3164_table_s2_suppts2.xlsx-FigS1_scDCC_marker-Unnamed_4
Genes (5): NOS3, CDH5, VWF, CCL14, PECAM1

Column: ccr-24-3164_table_s2_suppts2.xlsx-FigS1_scDCC_marker-Unnamed_6
Genes (5): CD3E, CD3D, SKAP1, CD96, CD2

Column: ccr-24-3164_table_s2_suppts2.xlsx-FigS1_scDCC_marker-Unnamed_7
Genes (5): VPREB3, CD79A, CD19, MS4A1, CD79B

Column: ccr-24-3164_table_s3_suppts3.xlsx-Fig1_S5_marker_genes-Unnamed_6
Genes (131): S100B, LAMTOR4, PCOLCE, HPGD, NIPBL, APRT, VPS28, TXNIP, MICOS13, SYNGR1, RBMS3, SSR2, KIF26B, KDM5A, NARS1, NFIA, MRPL27, NPAS3, ZNHIT1, SORBS1, BCAP29, TLE5, CENPX, GTF2I, COPS9, PRAME, SNF8, TXN2, ZFHX3, DOCK4, ROPN1, ANKRD10, NAV1, MDK, EEF1D, RPL38, LMO4, ITM2C, TOMM7, DPM3, CADPS2, RIMS2, NDUFA6, TMED4, NT5C, RRBP1, RPL3, TIMP1, ST6GALNAC3, RPL13, H2AC25, CCNI, RPS24, LMAN1, PRPF6, TIMM13, SMDT1, PDAP1, TIMP2, ROBO1, ERP29, LHFPL3, PPIB, RPL37A, SFRP1, FGD4, PRKCA, PLOD3, PRKG1, IGFBP5, IFITM2, PKIG, SPP1, UQCR10, ERC1, UQCRB, IRS2, ARHGAP24, AKAP6, MLEC, COX7C, UFC1, SRI, GUK1, TANC2, RPL36, RPS19BP1, CARS2, ARHGEF7, MRPL36, NDUFS6, P4HB, FBXL7, MFGE8, RPS21, CD9, MT-ATP8, MRFAP1, CAPN3, GNG7, ATP5ME, A2M, XBP1, AKAP12, FIS1, POLR2J, RCAN1, SDF2L1, MIA, PTPRZ1, AUTS2, EXOSC4, RPS20, AFF3, CST3, ITGB1, ST13, RPS27, MGP, PLCB1, ARHGAP15, TGFBR2, SEC11C, TMCO1, SOX6, SOX10, HSP90B1, NUPR1, RPS28, CUX1, RPL8

Column: ccr-24-3164_table_s4_suppts4.xlsx-AUcell_Score_gene_list-Unnamed_2
Genes (7): TOX, CTLA4, PDCD1, HAVCR2, LAG3, BTLA, HAVCR1

Column: ccr-24-3164_table_s4_suppts4.xlsx-AUcell_Score_gene_list-Unnamed_5
Genes (21): CXCL10, CSF1R, CXCL11, IL6, TNF, IRF1, CD80, CCL5, FCGR1A, CXCL9, PTPRC, MARCO, CCR7, KYNU, CD86, CD68, IRF5, IDO1, CD40, IL1A, IL1B

Column: ccr-24-3164_table_s4_suppts4.xlsx-AUcell_Score_gene_list-Unnamed_6
Genes (46): FASLG, FCER2, MMP19, CD200R1, TGFB2, CCL22, VEGFD, CCL20, WNT7B, IL1R2, CD276, IL10, MRC1, TGFB1, TNFSF12, VTCN1, IRF4, ARG1, CTSB, ARG2, CLEC7A, MSR1, VEGFC, CSF1R, FN1, CD14, CD163, VEGFA, IL1RN, MMP9, IL4R, TNFSF8, TGFB3, CCL4, PDCD1LG2, VEGFB, CCL24, CD274, LYVE1, CCL18, CCL13, CTSD, CTSA, CCL17, EGF, MMP14

Column: ccr-24-3164_table_s5_suppts5.xlsx-Fig7_meta-program_feature-Table_S5_meta-program_features
Genes (49): H1-2, CENPF, CENPE, MAD2L1, TPX2, LMO7, CDK1, STMN1, CKS1B, PCLAF, PRC1, CCNB2, DLGAP5, KIF14, UBE2S, MKI67, CCNB1, PTTG1, TUBA1B, PCNA, ANLN, TYMS, TUBB, HMMR, BIRC5, RRM2, DUT, GTSE1, TOP2A, KPNA2, PLK1, HMGB2, PBK, ASPM, UBE2C, UBE2T, H4C3, H2AZ1, ARL6IP1, NUF2, HMGN2, CKS2, CDKN3, TK1, DIAPH3, DTL, NUSAP1, ATAD2, CDC20

Column: ccr-24-3164_table_s5_suppts5.xlsx-Fig7_meta-program_feature-Unnamed_1
Genes (32): DNAJB1, FOS, IER5, HSPA1A, ID2, DDIT4, FOSB, GADD45B, GFPT2, PELI1, ATF3, JUN, CEMIP2, INTS6, TEX14, ID3, ACTN2, ZFP36, EGR1, HES1, H2AC6, RGS16, DUSP1, IER2, ARG2, HSPA6, KLF2, SLC2A3, SEMA4A, JUNB, DUSP2, HSPA1B

Column: ccr-24-3164_table_s5_suppts5.xlsx-Fig7_meta-program_feature-Unnamed_2
Genes (17): HSPA6, S100A4, TMSB4X, DUSP1, NFKBIA, HLA-DRA, G0S2, SRGN, HLA-DRB1, CD83, GBP1, CXCL3, CD74, FCER1G, GADD45B, CXCL2, AREG

Column: ccr-24-3164_table_s5_suppts5.xlsx-Fig7_meta-program_feature-Unnamed_3
Genes (49): UBE2C, UBE2S, HMGN2, NUF2, IGFBP7, ATAD2, NUSAP1, HMGB1, KNL1, TYRP1, FABP5, ARL6IP1, STMN1, BRIP1, TK1, MCM7, TYMS, TUBA1B, CDKN3, PRC1, TPX2, CKS2, S100B, DTL, H4C3, TOP2A, ANLN, SMC4, MKI67, HMMR, CDK1, KIF14, TUBB4B, GTSE1, H2AZ1, CKS1B, KPNA2, HMGB2, PCLAF, CDC20, AURKA, PTTG1, BIRC5, DIAPH3, CENPF, ASPM, CCNB2, CCNB1, S100A1

Column: ccr-24-3164_table_s5_suppts5.xlsx-Fig7_meta-program_feature-Unnamed_4
Genes (37): SLC2A14, CITED2, INTS6, ID2, PCDH9, SLC2A3, NUP210L, ZSWIM4, H2BC15, GALM, ERN1, SERPINB9, MTO1, GLS, LRRC23, DUSP1, PMAIP1, TEX14, CCDC200, RORA, DIPK2A, GADD45B, STPG4, H4C3, MYBL1, MYLIP, GYS1, DNAJB14, CD83, ZC3HAV1, POLR2A, CENPL, CROCC, SPTAN1, CEMIP2, TRIM69, TENT5C

Column: ccr-24-3164_table_s5_suppts5.xlsx-Fig7_meta-program_feature-Unnamed_5
Genes (45): H4C3, ANXA2, CRIP1, S100A11, PKM, DCBLD2, TMSB4X, CEMIP, CENPF, GDF15, ADM, HMGN2, MYL9, CDC20, TM4SF1, CDK1, S100B, CITED1, BIRC5, CXCL1, TNFRSF12A, UBE2T, LGALS1, LMO7, UBE2C, PLK1, FABP5, KYNU, CYB5D2, TUBA1B, RRM2, MT2A, TYMP, PTTG1, HMGA1, ISG15, DKK1, PCLAF, NGFR, CENPA, DNM3, CCNB1, H2AZ1, ANGPTL4, PHLDA2

Column: ccr-24-3164_table_s8_suppts8.xlsx-MM_markergene-Unnamed_6
Genes (1951): NDUFS8, LUC7L2, NDUFV1, CYBA, MRTFA, PDZRN3, TNIK, SF3B1, FYN, RTF2, MTPN, GPAA1, XRCC5, ADAM10, RPL38, GSTO1, ANKRD30B, RPS11, UBE2M, PHACTR4, RUNX1, RPL26, NEDD9, CHD2, CAPZA2, ERP29, RRBP1, ANKRD11, HIVEP3, MRPS34, DCXR, RPN2, MT-ND6, KLF6, JAK1, HUWE1, TSPAN3, COMMD6, FAM177A1, ACBD3, STK24, DOCK7, NR4A3, UGCG, YWHAZ, BMPR2, SF3B6, EPS15, TMEM147, ZBTB35, P4HB, APRT, COX6C, DDIT4, UQCRFS1, ZEB2, GNAQ, ULK4, FHL2, COPS9, CDC42BPA, PDE4D, SPATS2, DBI, PPP1R14B, CCDC47, RSRP1, FOS, PSMB5, SYNCRIP, PGK1, CYTH3, WWOX, FXR1, AP2S1, MDH2, BHLHE41, CEP170, ANXA2, ADI1, RPS14, PSMD4, SNRPF, PTPRJ, TIMP3, ZNF638, TRPM1, PFDN2, HSPD1, PEPD, ARL6IP1, STAM, CPEB4, TNRC6C, SFPQ, SEC61G, BST2, HSPA1A, NEDD8, SHC4, VAT1, DUSP10, RPL36A, EIF4H, SRP14, UBE2E3, TOMM7, GNAI2, SNRPC, ACTN1, SPIRE1, WDPCP, DAB2, EEF1B2, IQSEC1, DDX17, YME1L1, PSMC5, DDR2, PDLIM3, NAA20, SMC6, USP48, SRSF5, LAGE3, PKM, SOS1, OTUD7B, A2M, SOX6, URI1, KANSL1, CREB5, GPATCH8, JUND, RASSF8, PSMB8, NSA2, XRCC6, ITCH, ZFP36, SOX5, TMEM165, COX7A2, VEGFB, TPR, PLEKHA5, DYNLRB1, PCDH7, RPL34, ARL2, CHD4, GNG12, LIMS1, AUTS2, SCFD1, CLIC1, PAGE5, NUDT4, PKP4, MT2A, PRKD1, ACER3, BACE2, RALA, UVRAG, CFAP36, RPL6, DMXL2, CRACD, EIF6, NPTN, SKP1, ATXN2, RND3, RAC1, RPL4, GRN, TXN2, COX6A1, KIAA1328, RHOQ, ATP5MG, NPC1, PCMT1, H1-0, BAALC, TPP1, POGZ, PARK7, KIF5B, FAM178B, RPS28, PUM3, SERINC5, NUCKS1, SEPTIN9, MKLN1, FARP1, FKBP1A, LRBA, ASPH, RYBP, COX7B, PITPNB, PTPN1, SPRED1, MPG, ST13, NFAT5, KDM2A, IL6ST, PPFIA1, MESD, NDUFA6, DCAF13, MAGED2, RAB5IF, P4HA1, ATP6V1F, TNRC6B, MRPL15, FAM114A1, SPTBN1, IFI16, PSMA6, CAMK2D, STXBP6, MRPL36, NASP, PSME4, PLOD3, GNGT1, H3-3A, CSTB, NBEA, GSPT1, MBNL1, ARID5B, IER5, COX7C, SORT1, FRMD4A, MRPL52, IFI6, PLXDC2, XBP1, CCT3, NOAZFP, ATP5PO, TSEN2, UQCR11, IL1RAP, CHORDC1, SEM1, CLASP2, CELF2, C11orf58, DST, UBE2E1, RWDD1, HAX1, FAM167B, ABI1, GTF2A2, RPL12, USP9X, LYPLA1, CD109, VPS41, NSD3, OSTM1, EIF3G, ZCCHC17, EXOC4, TKT, HACD3, RBM39, COG5, ATP6V1C1, TBL1XR1, DOCK10, ZRANB2, RPL35A, HNRNPH1, KRT10, SERPINE2, MAP4, ST3GAL1, SERTAD2, LSM14A, PCBP2, STX7, PFDN5, PRKAR1A, NIPBL, SECISBP2, PSMA2, IFI27L2, COX4I1, PEBP1, CCND1, TMEM117, PTTG1IP, HLA-C, CYC1, LMAN1, B2M, PPA1, NDUFA7, STK3, PFN1, S100A11, SESTD1, NONO, GAPDH, UBE2V1, EDF1, TBCB, ANKRD17, TOMM6, UBXN4, TRMT112, ACTN4, CD74, RPL39, RPL22L1, BAMBI, IER3, GULP1, ETV6, GCC2, TMEM50A, VEPH1, KDSR, APOC1, NDUFS5, CALM1, KLF2, ASH1L, MTCH1, UQCC2, KCNAB2, TPT1, RPS12, LITAF, APLP2, RAD21, SCAND1, ANKRD28, ITM2B, DYRK1A, SERP1, HNRNPD, EPS8, NDUFV2, AMBRA1, UBE3A, TAF1D, SELENOK, PARP1, GADD45GIP1, JMJD1C, S100A6, YBX3, ENY2, IGF2BP2, GRK3, FOSB, MAP3K2, ROMO1, SLC7A8, TBC1D5, PAG1, C10orf90, SELENOH, BEX3, TRIB1, CIAO2B, FNDC3A, PRKDC, RPL5, PLD1, RTN3, IER2, GGCT, TRA2A, CANX, RPS4X, HELZ, CTNND1, CAP1, NARS2, PUM1, ANXA1, OSBPL8, STXBP1, PRKG1, ATP6V1D, UBE2D2, UBA2, RPS2, AGPAT2, SUB1, DNAJC8, TBC1D16, CRY1, ITGB1, SSR1, PHB2, EXOSC4, MAML2, CDK6, FBL, SPTAN1, RAPGEF1, NAA38, EEF1D, TBC1D7, SEC11A, PUF60, FAU, ARHGAP5, FRMD4B, NCOR1, NAV3, NCKAP1, TIAM1, EIF5A, CUTA, TLE1, SRSF7, LUZP1, GPATCH4, LONP2, PICALM, TPM3, COX7A2L, RPL7, MSRB2, RPS4Y1, ENSA, PRMT1, FLOT1, STRAP, NUCLEOLIN, IFRD1, APOE, ARHGAP15, RBMS1, RPS6KA3, PRKCA, RHOA, SYAP1, PDCD6, SNCA, TRAK2, SELENOW, LRRFIP1, CAPN3, MCL1, REEP5, TRPM7, MT-ND4L, SLC2A13, PTMS, LSM2, XRN2, NFKBIA, SNRPE, ATP5PD, METTL15, MAP4K3, IMMP2L, SGCD, JUN, NGRN, TXNDC17, DYNC1H1, RPS27A, RPS16, PDE8A, ACAP2, PBRM1, ARID4B, TFAP2A, PHF14, RPL27A, PRRC2C, COL11A1, PLCB1, PACS1, HNRNPA1, POU2F1, LIMA1, RBM6, POLR2L, BAZ2B, CUX1, R3HDM2, TJP1, BNIP3L, RAB38, POLR2F, MYO1E, ILF2, CD55, H2BC5, SRGAP2, DISC1, CCNH, CSNK2B, PPP6R3, WSB1, OSBPL10, DYNLL1, PHLDA3, DENND2B, PLS3, SERTAD1, EIF3L, TULP4, ARIH1, MFSD12, GSTP1, PSMA5, DAAM1, TOMM22, RORA, PDE10A, WIPI1, TRIB2, S100A4, FIS1, CD99, ENTHD1, ARB2A, VPS8, RNF10, RAB3GAP2, ARL6IP5, POLR2I, MAPK8, H4C3, VPS13B, MXI1, EIF3D, CALU, ST6GALNAC3, LSM8, SRI, EYA3, LSAMP, PTRH2, CDH19, COMT, ST8SIA6, SMG1, ERBIN, PLAT, WDR19, PDIA6, SPAG9, GALNT2, RPL31, PAPOLA, MYO9A, CCNL1, RPRD2, ANKRD10, TRA2B, GNPTAB, SLC25A6, SSR2, TUBA1A, CYP27A1, NKTR, WNK1, BCAP29, UBR2, N4BP2L2, HSPA5, TMCO1, SNU13, SUMO2, HDLBP, HEXA, CPQ, HINT1, SEPTIN2, DLC1, CPEB2, NT5DC3, TRAPPC9, ZCCHC7, STK32A, CIRBP, GNL3, GSK3B, RNF13, NHSL1, SBF2, KIAA1549L, CLK1, HIPK2, GLA, GPR143, BICD1, TMSB4X, AKT3, RBM33, TYMP, TOR1AIP2, BRD4, CREBBP, RNF150, RPL35, PRPF6, NRG3, COX6B1, PHLPP1, PRRC2B, HLA-E, SDHC, DPP7, MRPS24, HERC4, GNB1, IFNGR2, PRDX5, DNAJB4, THRAP3, CD59, PHACTR1, STARD13, MOXD1, KDM6A, RSL1D1, ATP6V1E1, TUBB2A, MRPS15, ADGRG1, LHFPL2, ATF6, SEMA6A, CCDC14, MGP, SETD5, FAR2, EIF4EBP1, CFAP61, LMBR1, MYDGF, HNRNPAB, STAT1, MT-CO1, SSH2, MLANA, HMG20B, DNAH14, COX20, PSMB4, ARL6IP4, ZFAND5, NENF, BRI3, RPSA, MT-ND3, TSPO, CEMIP2, RCN2, KRTCAP2, NDUFB9, METRN, RPLP1, FGD4, TTC17, ACSL3, SRSF11, MRPS33, KLF4, NCOA1, TOB1, NDUFA10, SERPINE1, DLG1, PEAK1, HP1BP3, PELI1, SPP1, SIK3, H2AZ2, DRAP1, FTH1, DENND1A, RALGAPA1, RAN, TNPO3, MT-ND4, PNISR, PTPRA, EHBP1, CHMP2A, ETS1, ZNF10, PSMA7, MT-ND2, SLC35D4, RPS19, SLC39A11, NDUFA1, INPP4B, PSMA3, MDGA2, RSL24D1, TIMP2, FBXO7, HSP90B1, LAPTM4A, HDAC9, MCAM, CKS2, SOX4, UQCR10, USP32, SMIM14, SLC3A2, ERC1, SNX10, HIGD2A, GLUL, STAG1, HNRNPH3, SLC4A7, PDE3B, SLC39A6, RPL36, CA8, GPI, GATAD2A, SLC7A5, ATP5PF, EEA1, SET, PTEN, SLC25A4, CAPZB, SDCBP, ATP5MC2, NDUFC1, SORBS1, ZNF148, MIDN, BCL2A1, NDUFS2, PRAME, EID1, RNF216, ATP1A1, RBM3, HNRNPA2B1, RANBP1, GMDS, OST4, RAB10, SPRY2, PSAP, EEF1G, PPFIBP1, NDUFB5, IGFBP7, CLTC, ASXL1, SUCLG2, KIF26B, RGS20, WWTR1, CADPS2, PYGB, RPL32, HNRNPDL, ARL15, ST3GAL6, CNBP, CLNS1A, DHRS7, PSMD14, MTHFD1L, CCDC171, GTF2I, FXYD5, PSMA1, RPL21, H2AC6, RPS8, EIF4A3, INTS6, NHP2, PAFAH1B1, ANKRD12, RPS15, NDUFB10, RPL37, KRTAP19-1, ELOB, WASF2, GABARAP, SON, CALD1, TCF7L2, AKAP9, IGSF8, DDX3X, COA6, OSBPL9, ODF2L, RANBP17, METTL9, NSMCE2, TNS3, EIF4A1, ABL1, TCEAL4, SERPINF1, ELF1, RPL27, NDUFB11, MARCKSL1, MAP4K4, STXBP5, GADD45B, CUL1, RAF1, MON2, HMGN1, SYNE2, CLTA, FBXL17, NDUFB1, ABCB5, TCEA1, MAD1L1, FKBP11, FLNA, LDLRAD3, ANKIB1, ARFGEF1, POLR2K, CGGBP1, TMEM14C, YWHAQ, MOSMO, C12orf57, RSRC2, RPS17, GTF3A, NDUFAF8, ARID1B, KTN1, NDUFA13, DDX24, COPA, RER1, CHKA, ETNK1, NEDD4L, EIF4A2, COX5A, NAXE, FTL, CCDC85B, ATP5MC3, CDC37, CRYAB, GAB1, SLC25A5, PDIA3, CNPY2, FHIT, TMTC2, PAX3, YTHDF3, DNAJC1, MPHOSPH8, PRDX1, NACA, NDUFS3, SNRPG, SDCCAG8, NDUFAF3, COMMD3, AHCYL1, DCLK1, NDUFA12, AZIN1, CALR, RPL10A, EIF1AX, ATP6AP2, PDS5A, HNRNPM, RABGAP1L, RPS7, SRM, TAPBP, PPP4R2, CD63, RPS21, SQSTM1, MDH1, RPL8, ARHGEF11, HMGN3, PIK3R3, QKI, DENND4A, SUGCT, NDUFB7, COP1, SENP6, YWHAH, ANP32B, SSB, RPL22, SPPL3, PMP22, RPS24, MAF1, AAMDC, NDUFS7, TYRP1, BBX, MYCBP2, ARID2, CEP350, NRIP1, CD9, BNC2, MDM4, SHTN1, SERBP1, AMD1, LUC7L3, FDPS, PRP4K, UBE2G2, GPX4, MDK, INPP5F, OSTC, PIK3CB, TM7SF3, POLG2, ZNF593, PHF20L1, PYGL, NDUFAB1, HDDC2, MITF, NUP153, FUBP1, RPL23A, MZT2B, UBE2B, GSN, MEF2A, NME1, MT-ATP6, NCOA7, EGR1, GTF2F2, FUS, TEAD1, PCNX4, UXT, EIF4G2, NOP10, PIBF1, APOD, RPL18, DNAJA4, SELENOM, SRSF2, ATP6V1B2, PNRC1, BZW1, WDFY1, S100B, CAV1, ASAP1, FAM162A, RASAL2, LAMP2, RHOBTB3, UBL5, LRCH1, AKAP6, TASP1, CYCS, GAB2, DSTN, MACF1, SPTSSA, RPS13, CADM1, ZFAND6, JTB, EMP1, TLR1, SCOC, CUL3, ATP5F1C, HNRNPU, HMGA1, PARD3, NAP1L1, OCIAD1, ZNF407, ATP5F1D, ZNHIT1, MAML3, PSMB7, PTBP2, BIRC6, MARK3, SIPA1L1, TUBA1B, NFE2L2, SNRPB2, ZNF207, PLXNC1, NIBAN1, TMEM219, BTG1, LAMP1, LRRC23, TMEM14B, HPGD, RPL36AL, HSP90AA1, HM13, HBP1, TSPAN10, PSME2, NUBPL, MAPKBP1, LGALS1, RPS6KA5, SNX3, UQCRH, YWHAB, ZNF24, RPL18A, KIRREL1, FRMD5, GOLGB1, HSPA4, ELOC, RABGEF1, SEPTIN7, BAG3, SUPT3H, CTSB, RAB11A, CHSY3, TYR, MAP3K13, SH3BGRL3, PTMA, CD151, NSG1, RPL30, TRAPPC1, BCAS3, CHPT1, MRPL20, DHX36, MAP1LC3B, DEK, EIF3B, PRPF40A, FNBP4, S100A16, GYPC, SUMO1, RAB5C, ARPC5, DUSP1, CLIP1, AHSA1, UBE2D3, ROPN1, AK2, ZNF644, MT-ND1, CYB5R3, TXN, RBM25, MYO5A, IFITM3, PRXL2A, ZNF652, PRDX2, RNF115, AOPEP, MCRIP1, SARAF, ATP5ME, LZTS1, COA1, TUT4, CEBPD, SMARCC1, PRSS23, LAPTM4B, DNAAF9, GIGYF2, DNPH1, HLA-A, PHF20, CCNY, CMSS1, MMP16, ERGIC3, RTN4, HLA-B, SMIM7, HNRNPC, BRAF, PRKD3, ANKHD1, SSR3, ARL13B, MRPL40, MT-CYB, MRFAP1, EPRS1, RPS3A, VTI1A, RBBP6, STX5, ATP1B3, MYO10, H1-2, SMCHD1, BTF3, TMEM87A, COMMD10, UBB, SLC25A33, SRSF3, KMT2C, DERA, FAM168A, CNIH4, ATOX1, AEBP1, EVI5, NPAS2, SMARCA4, PA2G4, CCT6A, TIMP1, COX8A, MCTP1, NOP58, EIF3H, EDNRB, RNF145, MYL12A, CDC42EP3, GPHN, UBE2S, HEXIM1, GABARAPL2, HPS4, DSTYK, MYL6, AP1S1, BCL6, DNAJB1, DECR1, SNRPD1, TOMM20, AURKAIP1, TFDP2, RPS20, SH3BGRL, GPNMB, TUBA1C, CHCHD6, TAF15, C12orf76, FER, EFNA5, NDUFA2, UQCRQ, SBDS, HERPUD1, ETV5, GNAS, PABPC1, FBXO32, PAN3, RPS23, CNTNAP2, SF3B2, EP300, C1orf21, LDHB, C21orf91, GAS2L3, EGLN3, NDUFA3, RBMS3, MICOS13, SMAD2, TGIF1, RPL41, ESYT2, SRRM1, PPP1R15A, USP34, DMD, ATOSA, NDUFAF2, HLA-DRB1, ADSS2, ADAM17, MLEC, DNAJA1, DNAJC3, NFE2L3, ROPN1B, RPL9, TRAM1, PLTP, EIF3E, ATP6V0B, RAB32, MGA, CBR1, COMMD1, NFKBIZ, UBL3, RANBP9, HMCN1, ARMC9, VDAC2, ENO1, PRELID1, KDM5B, SFRP1, SRPX, HSF1, GPBP1, RAB27A, ACTR3, SUMF2, C11orf96, GNG5, TIMM13, STMN1, MRPL55, STIP1, DLGAP1, DDX21, EEF1A1, H2AC25, CCT5, SLC25A3, BRD2, ATP5PB, CTNNB1, UBA52, ATXN10, ERBB3, ZSWIM6, CHD1, CTSZ, ANKRD44, NPC2, RALY, RPS25, RPL23, S100A1, RAD51B, RUFY3, EXT1, EIF2S2, CNST, GPR137B, NDUFS6, IRF4, STAT3, ANXA5, GATAD2B, MRPL12, NR4A2, SF3B5, LY6E, BRD10, H2AJ, MRPL57, STMP1, NPM1, RNF130, FBXO11, RPL13, RPS9, FAM174C, HMGN2, RCAN1, SMIM26, GLS, HNRNPA0, FXYD3, ADK, ZC3H13, NBL1, UPP1, BTG3, CCT4, CBFA2T2, AP1S3, PPP1R10, RHOB, AHNAK, NLK, ATP5MK, MIF, INTS4, UBR1, AFF4, VKORC1, CHD9, PTP4A2, LARP1, ABCF1, BCL2, ARL4A, SEC31A, ADIPOR2, CSRP1, TAGLN2, ATP6V0E1, UQCRB, EIF5, CLCN7, EPC1, IER3IP1, MACROD2, OAZ1, KLHDC10, NUDT3, MYC, PPP6R2, RPL11, NME4, RAPGEF2, TESK2, HNRNPF, TPM4, ATP6V1G1, UBE2V2, NME2, SRGAP1, FMNL2, TIPRL, MYLIP, TBCA, SNX8, PPIA, REV3L, MYH10, RBM8A, CHLSN, LMAN2, PIR, VAV3, SEC61B, RB1CC1, TUBB4B, PLEKHM2, BZW2, GCSH, ATP5MF, DIAPH2, MRPS21, ABHD3, FDFT1, RBIS, LRMDA, CCN1, GNB2, WDR83OS, TUBB, JUNB, ATP5F1A, CEBPB, EIF3A, S100A10, NDUFA5, BBLN, CDC42, ZNF428, GTF2B, MICOS10, EZR, SLC35F1, LAMTOR4, RPS27L, RC3H1, MLF2, SORBS2, TCF12, RNF24, CLIC4, SLC25A36, PPP1R12B, ARPC3, ARPC2, HS2ST1, HSPA8, CACYBP, PGLS, ST3GAL4, PKD2, CRTAP, ADAR, MRPL14, MBNL2, MAGI2, CDK2, MACROH2A1, SELENOF, SKIC8, TXNIP, POLR2J, PKN2, MSN, SPATS2L, STUB1, SNRPB, APBB2, LARGE1, LYPLAL1, FBXW7, DPM3, CAST, HLA-DRA, MAPRE2, ELL2, NF1, LSM5, BUD23, ADNP, TRAPPC5, MICAL3, MARCKS, CFDP1, BAZ1A, NR4A1, SDHB, CHD6, RAP1B, MEIS2, ASAH1, KPNA4, ATP5MC1, LYST, IRS2, CTSD, TSNAX, ERH, TRIM2, TALDO1, SOX10, MLF1, NEK1, OLA1, USP47, ENPP2, ETFB, EIF2S3, UBC, KAZN, RHEB, POLR2J3, CPNE3, UGDH, CSDE1, PHLDA2, JAZF1, KHDRBS3, SAP18, KMT2E, NFKB1, AKAP13, HLA-DPB1, FBXL7, WDR26, RO60, RFC1, BCAP31, DDX46, MLPH, NOL7, WASL, CST3, SYNGR1, SASH1, FN1, SIL1, HPS5, CAMTA1, MET, KDELR1, RPL17, PCMTD1, PRKCSH, PSMB6, CFL1, SORCS1, DOCK1, SEMA3C, RAD23A, CLASP1, IRF2BP2, SERPINB6, UBE2I, LMNA, HIBADH, KCNQ5, PCM1, NCOA2, HMGB1, IGBP1, PTPRM, YWHAG, EXOC6B, ARF4, ZNF706, C6orf62, SEMA5A, RASSF3, CITED1, SNF8, DHX9, UTRN, RPS5, CHD7, BBS5, HSPE1, DUSP23, ITFG1, CTSK, GAS7, QPCT, MRPS25, TCF25, SCMH1, PMEL, PHLDA1, IFI27, DDX39B, C19orf53, EMP3, PARVA, DCAF7, NME3, DNAJC15, TMSB10, CABLES1, LSM4, C18orf32, SIK2, NOP53, ARGLU1, MTDH, ZFAND3, CSNK2A1, DMXL1, HES1, PPIB, SLC23A2, CTBP2, NPAS3, OPTN, BABAM2, RABAC1, ATP5IF1, DUT, RTRAF, AHCTF1, H2AZ1, CHCHD10, FARP2, PNN, ZBTB20, SNX25, ARHGAP42, LHFPL3, YBX1, BAX, SNRPD2, VDAC1, TTC3, CTAG2, ADD3, LAMB1, RBPMS, CCT8, CCT2, MRPL41, IQGAP1, NLGN1, GLI3, MIMS2, CD81, LONRF1, FMN1, KLHL24, PSMB2, DENND5B, ACTG1, SPIDR, PRDX4, NUFIP2, ARPC1A, NRP2, NOP56, ZMYND8, LARS1, BANF1, LAMTOR2, SGK1, LYRM4, UBE3C, DIP2B, MAP4K5, SEMA4A, DCBLD2, TOMM5, BLOC1S1, EIF3F, POLR1D, RDX, AKR1B1, MT-ND5, H1-10, NDUFC2, EIF4G3, LRRFIP2, CHL1, C1QBP, ANP32A, MYO1D, SMURF1, RBFOX2, VPS53, PIP4K2A, GCNT2, PSME1, FAF1, CSPP1, PUM2, APEX1, MFGE8, NDUFB4, FEM1B, RHOC, SSU72, NBEAL1, TSC22D2, RSF1, SYF2, MAGED1, NUDC, SND1, GSTK1, SLC19A2, SNRNP70, CAMSAP2, AFF3, MRPL44, COPS8, ILF3, PYURF, RSRC1, RPL28, MBP, BCAN, SMYD3, TXNL4A, EIF3K, SELENOS, TXNRD1, GNG7, MME, RPL10, RAB2A, MSI2, VGLL4, MBD5, CHST11, TDRD3, SPARC, MAP2K2, EZH2, HSPA1B, TUBB3, BBS9, DDT, ARPC1B, ANK2, PAIP2, IGF1R, CCDC50, PRKCE, AHR, NAMPT, SRPK2, VAPA, NFIA, ABL2, NFATC2, RPS15A, CCDC91, NICOL1, RPS18, PROS1, FARS2, POLR2A, MIA, RPS26, RPL7L1, HSPB1, ZFP36L2, BSG, RAB1A, IMPDH2, PDCD4, NDUFA11, PSMB3, EIF3I, H3-3B, GNG10, CRYL1, CENPX, MRPL51, TANC1, HIBCH, CD44, EIF1, NUPR1, R3HCC1L, SAMD4A, OSBPL1A, PSMB1, CYRIB, IFT81, RPS6KC1, RPS27, RAB7A, MT-ATP8, SNAI2, SAT1, MCC, LDHA, TCP1, DAP3, LRCH3, LAMTOR1, SNX6, KIF13A, PTPRG, TM4SF1, SPCS2, ZFYVE16, CDYL, ARF5, ZFP36L1, DCT, MYL12B, ACBD6, DUSP4, CTSL, MORF4L1, LPGAT1, CCDC88A, VMP1, NAALADL2, TAOK3, ERCC1, CNOT4, GUK1, TSC22D1, MED13L, NEU1, RLF, CNOT2, MYO9B, ZFAND2A, VIM, DDIT3, ABTB2, GLO1, ADRM1, TMED10, EIF3M, CALM2, RPS6, BPTF, SSBP1, PLP1, RERE, ATF4, ATF3, HSP90AB1, AHI1, SLC25A16, HSPH1, EIF1B, CTNNA1, BTBD9, TNFRSF14, ETF1, FABP5, PLAAT3, UBR5, SLC38A2, SLC25A13, GOLGA4, RPL3, COPS6, SDF2L1, SYPL1, SSR4, ZKSCAN1, NAV2, CTTN, TRIO, KDELR2, AGAP1, NDUFV3, UBXN1, TTC28, RNH1, CYSTM1, TANC2, ATP5F1B, RPL13A, PET100, BEX4, PAIP1, RPL19, ROBO1, PRKRIP1, ELOVL5, MOK, SCIN, PPIG, ATP2C1, SMC5, ARHGAP24, COPE, PCBP1, TMA7, SEC11C, ITGB8, AHCYL2, SGK3, MORF4L2, PHPT1, MGAT5, ATP5F1E, LRPAP1, RPLP0, DAD1, ENAH, ZFHX3, AKAP12, LGALS3, PDCD5, RPL37A, MRPL18, PRDX6, NIFK, VPS28, EEF2, BUD31, SMDT1, ZNF609, RNF144A, ANAPC11, CHCHD2, ATP6V0C, RIMS2, PARD3B, NDUFS4, WAC, PAGE2, COXFA4, NUMB, GDF15, LSM7, TUFM, VAMP2, UBE2K, METAP2, RPS19BP1, SF1, TMEM258, SOD1, HYCC1, MEF2C, RNPS1, PTGES3, RACK1, TOP1, FAM133B, NDUFB2, MT-CO3, SRSF9, PPDPF, UFC1, CDK4, TPI1, STAU1, FNDC3B, PTPN12, SLC24A5, RPL14, ACTB, GPBP1L1, COX5B, UBE2H, SAT2, TMED9, ARLN, RICTOR, DIP2C, ZNF106, CDK13, NAV1, LPP, PDAP1, SRSF4, DNAJC2, PTK2
